Paper: PMC7320070
Gene lists read by software from the paper's tables and supplementary files (Rummagene). Names were converted to human gene symbols, whatever the organism studied; row order is not kept.

Column: 449_2020_2337_MOESM1_ESM.docx-3-Genes_in_dataset
Caption: Supplementary file1 (DOCX 1063 kb)
Genes (158): TP53INP1, MCM5, ANLN, POSTN, MCM3, CCN2, CCNG2, CLU, MYO1C, ASPM, TTK, EZH2, KIFC1, AKT3, PIK3R3, TRIB3, THBD, IL10, FIGNL1, PLTP, FHL1, SPC25, UBE2C, AURKA, PTTG1, UMPS, MVD, PBK, MCM4, CDK1, MCM7, FANCI, CEP55, SSPN, CHST12, WDHD1, TGFB3, DSN1, SIRT1, E2F8, FOSL1, CHEK1, DHFR, KIF24, RAD51AP1, SPP1, SRSF3, FSTL1, RGS16, WEE1, MKI67, SACK1D, TOP2A, SMC2, CDC6, NOTCH1, BHLHE40, DKK3, POLE2, DDR1, LPIN1, MATN4, CDC25B, MMP2, CDC25A, KIF23, NOX4, RHOB, BRCA2, MYBL2, MCM2, MCM6, PSRC1, TGM2, CTSK, ASF1B, CCNA2, DUT, TPX2, BIRC5, BMP1, PCNA, RECQL4, POLD1, MYBL1, PTCH1, E2F1, CSHL1, IFNG, BUB1, KNTC1, FDPS, CDKN1A, EXO1, CAMLG, PCLAF, PLK1, SMC4, THBS2, PTGER1, NCAPG, DBF4, CSF1R, RNASE4, CCNB2, PTGS2, PDGFRA, MIS18BP1, TIMP2, RPRM, UBL3, PHGDH, CDT1, BMF, COL1A1, RRM1, ALB, TBXAS1, FMO1, DLGAP5, NDC80, NKD1, FABP4, RAD54B, YWHAH, RFC3, VIM, SEMA6A, SMARCB1, TDO2, RBM3, FOXM1, PRC1, PDGFRB, MB, AURKB, CTSB, CDC20, ERCC1, UBE2T, MAD2L1, H2AX, TYMS, TCN2, CP, HJURP, MYO10, TNFSF10, CENPF, BCL2L11, TAP2, GTSE1, RNF144B, VRK1, MIS18A, SERPINE1, FN1, HMMR
